Paper: PMC12181279 (part 1 of 2)
Gene lists read by software from the paper's tables and supplementary files (Rummagene). Names were converted to human gene symbols, whatever the organism studied; row order is not kept.

Column: 41467_2025_60693_MOESM8_ESM.xlsx-cluster2-gene
Genes (2264): ABCC9 ABCD2 ABCG4 ABHD12 ABHD13 ABITRAM ABL1 ABTB2 ACACA ACAT2 ACBD3 ACKR3 ACLY ACO1 ACP1 ACP3 ACSF2 ACSL3 ACSL4 ACSS2 ACTA2 ACTB ACTC1 ACTG1 ACTR10 ACTR3 ACTR5 ADAM12 ADAM23 ADAMTS1 ADAMTS10 ADAMTS12 ADAMTS16 ADAMTS3 ADAMTS6 ADAMTS9 ADCY6 ADCY9 ADD1 ADD3 ADGRA2 ADGRG6 ADH1A ADIPOR2 ADK ADORA2B ADRB3 AEBP1 AFG1L AGA AGAP9 AGPAT2 AGT AGTPBP1 AHCYL1 AHI1 AHNAK AIMP1 AK7 AKAP12 AKAP9 AKT3 ALDH1A2 ALDH2 ALDH7A1 ALDH9A1 ALG10 ALG14 ALKBH4 ALKBH7 ALPK1 ALPK2 ALPL ALX1 ALX3 AMER1 AMHR2 AMIGO2 ANGPT1 ANGPT2 ANGPTL1 ANK3 ANKHD1-EIF4EBP3 ANKRD13B ANKRD17 ANKRD28 ANKRD33B ANKRD40 ANKRD42 ANKRD55 ANP32B ANTXR2 ANXA1 ANXA2 ANXA4 ANXA5 ANXA6 ANXA7 AP1S2 AP2B1 AP3S1 APH1A APH1B APLP1 APOA1 APOBEC3G APOC1 APOE APP APPBP2 APPL1 APRT ARAP3 ARCN1 ARF1 ARF3 ARF4 ARHGAP18 ARHGAP21 ARHGAP24 ARHGAP26 ARHGAP28 ARHGAP42 ARHGAP44 ARHGAP5 ARHGEF16 ARHGEF17 ARHGEF40 ARHGEF9 ARID1B ARL1 ARL15 ARL2 ARL3 ARL4A ARL6IP5 ARL8A ARMC2 ARMC7 ARPC2 ARSB ART3 ASH1L ASIC4 ASPH ASXL3 ATAD2B ATG10 ATP13A3 ATP1B3 ATP2B1 ATP2B4 ATP5F1C ATP5MC1 ATP5MC2 ATP5MC3 ATP5PB ATP5PF ATP6AP2 ATP6V0E1 ATRAID ATXN1 ATXN10 ATXN2 AZIN2 B2M B3GALT2 B3GAT2 B3GNT8 B9D1 BABAM1 BABAM2 BAD BAG2 BAMBI BANF1 BBIP1 BBS4 BBS9 BCAR3 BCAT1 BCHE BCL11A BCL3 BCL6 BCL7C BCLAF1 BCO2 BCOR BEND4 BEND6 BEX3 BICD1 BICRAL BIRC2 BLTP3B BLVRB BMP5 BMPER BMPR2 BNC2 BOK BPNT2 BRAF BTBD3 BTBD7 BTG2 BTN2A1 BTRC C1QTNF6 CABCOCO1 CABLES2 CACNA1C CACNA1D CACNA2D1 CACNA2D2 CACNG8 CADPS CALM1 CALM3 CALR CALU CAMK2A CAMK2D CAMLG CAND1 CANX CAPN1 CAPN2 CAPN9 CAPNS1 CAPS2 CAPZA2 CARD11 CARNMT1 CASP10 CASP7 CASZ1 CAT CATSPERB CAVIN3 CBFA2T2 CBLB CC2D2A CCDC121 CCDC124 CCDC13 CCDC136 CCDC141 CCDC142 CCDC148 CCDC167 CCDC178 CCDC184 CCDC28B CCDC3 CCDC32 CCDC50 CCDC7 CCDC80 CCDC90B CCDC92 CCL2 CCNB1IP1 CCND1 CCNDBP1 CCNG1 CCNI CCSER2 CCT8 CD164 CD22 CD248 CD276 CD36 CD44 CD46 CD63 CD81 CD83 CD99 CDC14A CDC26 CDC40 CDC42 CDC42BPA CDC42EP1 CDC42EP5 CDC73 CDCA7L CDH10 CDH11 CDH12 CDH23 CDH9 CDIN1 CDK14 CDK20 CDK2AP1 CDK6 CDKL5 CDKN2B CDO1 CDR2 CDYL2 CEBPB CEMIP2 CENPH CEP112 CEP128 CEP162 CEP290 CERCAM CERS4 CERS5 CERS6 CERT1 CETN2 CFAP221 CFDP1 CFH CFI CFL1 CFL2 CHCHD10 CHCHD2 CHCHD5 CHD9 CHKA CHMP5 CHPF CHPT1 CHRD CHRM2 CHRNA6 CHST1 CHST11 CHST15 CHST3 CHST8 CHSY3 CHTOP CIAO2B CIB2 CIRBP CKAP4 CLDND2 CLHC1 CLINT1 CLMN CLMP CLNS1A CLTB CMBL CMPK1 CMTM6 CNIH1 CNN1 CNN2 CNN3 CNNM1 CNTN1 CNTN4 COA3 COA4 COA5 COG3 COG6 COG7 COL11A1 COL14A1 COL16A1 COL1A1 COL21A1 COL25A1 COL27A1 COL3A1 COL5A2 COL6A2 COL9A3 COLEC11 COLGALT2 COPA COPB1 COPB2 COPE COPG1 COPS4 COPS6 COPZ1 COPZ2 CORO2A COTL1 COXFA4 CPA4 CPAMD8 CPE CPED1 CPLANE1 CPQ CRABP2 CRB2 CREB3L2 CRELD2 CREM CRIP2 CRISPLD2 CRTC3 CRYGD CRYGN CRYM CRYZL1 CSF1 CSNK1G3 CSPG4 CSRNP3 CSRP1 CSRP2 CTDNEP1 CTIF CTNNA3 CTNNBIP1 CTSB CTSH CTSL CUEDC1 CUL5 CUX1 CUX2 CYB5A CYB5B CYB5R3 CYBRD1 CYGB CYP11A1 CYP26A1 CYP26B1 CYP27A1 CYP27C1 CYP2E1 CYP2R1 CYP2S1 CYP39A1 CYP51A1 CYP7B1 CYRIA CYTH3 CYTL1 DAB2 DACT3 DAD1 DAPK3 DBI DCAF10 DCAF12L2 DCBLD1 DCLK3 DCN DCP1A DCP1B DCTD DCTN2 DCTN3 DCTN6 DCUN1D5 DCX DDA1 DDAH1 DDOST DDR2 DDX1 DECR1 DENND1B DENND5B DERL3 DES DGKB DGUOK DHCR24 DHCR7 DHDH DHFR DHRS3 DHX29 DIO2 DIRAS3 DISP1 DIXDC1 DKK1 DKK3 DLC1 DMD DMTF1 DNAH11 DNAH14 DNAJB11 DNAJC1 DNAJC14 DNAJC3 DNMT3A DNPH1 DOCK11 DOCK4 DOK4 DPCD DPP9 DPYD DPYSL3 DRAM1 DRAP1 DRC8 DSC2 DSG2 DSG3 DSP DST DSTN DTD1 DTWD1 DUSP16 DUSP23 DUSP8 DUSP9 DYNC2LI1 DYNLL1 DYNLRB1 DYNLT1 DYNLT3 DYNLT5 DYRK4 DYSF EBF4 EBP ECH1 ECHDC3 ECI2 ECSIT EDA EDARADD EDEM3 EDIL3 EDN3 EDNRB EEA1 EEF1A1 EEF1A2 EEF1B2 EEF1D EFEMP2 EFHC2 EFHD1 EFNB1 EFNB2 EGFR EGLN1 EHBP1 EID1 EIF1 EIF1B EIF3F EIF3G EIF3I EIF4EBP1 EIF4G2 EIF5A ELAPOR2 ELMOD1 ELOC ELOVL1 ELOVL4 ELOVL5 ELOVL6 ELP4 ELP6 EMC2 EMC4 EMCN EMG1 EMILIN1 EML2 EML4 EMP1 EMP3 ENTPD3 ENTPD7 ENTREP3 ENY2 EPB41L1 EPB41L3 EPB41L5 EPB42 EPC1 EPDR1 EPHA2 EPHA4 EPHA5 EPHA6 EPHA7 EPHB2 EPHX2 EPN2 EPOR EPS15 EPS8 EPYC ERC1 ERCC1 ERG28 ERGIC1 ERH ERI3 ERLEC1 ERMAP ERMP1 ERO1B ERP44 ESRRG ETFB ETNK1 ETNK2 ETS2 ETV1 ETV6 EVA1B EVI5 EXOC6B EXOSC7 EXT1 EXTL2 F10 FADS1 FADS2 FAIM FAM114A1 FAM120A FAM133A FAM135A FAM13A FAM162B FAM168A FAM177A1 FAM3C FAM78B FAM89A FARS2 FASN FBLIM1 FBLN1 FBLN2 FBLN5 FBN1 FBXL12 FBXL2 FBXL4 FBXO16 FDFT1 FDPS FECH FER FERMT2 FEZ2 FGF7 FGFBP3 FGFR3 FHL1 FHL2 FILIP1 FIS1 FKBP10 FKBP14 FKBP1B FKBP3 FKBP4 FLNC FLRT2 FLRT3 FLYWCH2 FN1 FNDC3B FNDC5 FNIP2 FOCAD FOXC2 FOXO3 FOXP1 FOXP2 FPR2 FRMD4B FRRS1 FRS2 FRZB FTH1 FTL FTO FUBP1 FURIN FXN FXYD2 FXYD5 FXYD6 FZD4 FZD7 G6PC3 GABARAPL1 GABBR1 GAN GANAB GAPDH GARNL3 GAS7 GASK1B GATA2 GATA3 GATA4 GATA5 GATA6 GBF1 GCK GCLM GCNA GCSH GDF10 GDPD5 GFOD1 GFPT1 GGT7 GHR GID4 GIP GIPR GLI2 GLIPR1 GLIS1 GLO1 GLT8D1 GLT8D2 GMIP GNAI1 GNAS GNG12 GNG2 GNPTAB GOLGA2 GOLGA3 GOLGA7 GOLIM4 GOLM1 GOLT1B GON7 GOPC GORASP1 GORASP2 GPATCH11 GPATCH3 GPC3 GPC6 GPR107 GPR158 GPR20 GPR63 GPRC5A GPSM1 GPX7 GPX8 GRIA1 GRIA3 GRIA4 GRID2 GRIK2 GRIK4 GRIN2D GRIP2 GRM3 GSE1 GSTA4 GSTM3 GSTO1 GSTP1 GSTZ1 GTF2A2 GTF2H5 GTF3C6 GTPBP8 GUCY1A1 GUCY1A2 GUCY1B1 GULP1 GYG2 GYPC H2AJ H3C10 HACD1 HACD4 HADHA HAND2 HAS1 HAX1 HCN1 HDDC2 HDLBP HEATR5A HEBP1 HEBP2 HECTD2 HECW2 HELB HERPUD1 HES1 HHAT HIBADH HIBCH HIF3A HIGD1A HIKESHI HIP1 HIVEP1 HIVEP3 HLA-A HLA-B HM13 HMCN1 HMGA1 HMGCR HMGCS1 HMGN3 HNRNPA1 HNRNPA1L3 HNRNPC HNRNPDL HNRNPH2 HNRNPK HOXA11 HOXA13 HOXA2 HOXA3 HOXB13 HOXC11 HOXD10 HOXD11 HOXD12 HOXD13 HS1BP3 HS3ST3A1 HS6ST1 HSBP1 HSD17B10 HSD17B12 HSD17B14 HSD17B4 HSD17B7 HSP90B1 HSPA5 HSPB1 HTR1E IAH1 IBA57 ICAM1 ICAM4 ICAM5 ID1 ID2 ID3 IDH1 IDI1 IDS IER3 IFFO1 IFI27L1 IFI27L2 IFITM3 IFNGR2 IFT20 IFT22 IFT57 IFT74 IFT88 IFTAP IGDCC3 IGDCC4 IGF2 IGF2BP1 IGFBP3 IGFBP6 IGFBP7 IGSF1 IGSF21 IGSF8 IL11 IL18R1 IL18RAP IL23R IL33R IL34 IL6R IL6ST ILRUN IMPDH2 IMPG2 ING4 INHBA INPP1 INPP4B INSIG1 INSRR INTS10 INTS6 INTS6L INVS IP6K2 IQGAP1 IRF1 IRF2BPL IRF9 IRX3 IRX5 ISL1 ISOC1 ISYNA1 ITFG2 ITGA1 ITGA4 ITGA5 ITGAE ITGAV ITGB1 ITGB8 ITPR1 ITPRID2 ITSN1 JADE2 JAG1 JAK1 JARID2 JAZF1 JCAD JMJD1C JRK JUND JUP KALRN KATNBL1 KCNE2 KCNH7 KCNIP4 KCNJ10 KCNJ12 KCNJ2 KCNK6 KCNMB2 KCNQ2 KCNT2 KCP KCTD14 KCTD17 KCTD8 KDELR1 KDELR2 KDELR3 KDM6A KIDINS220 KIF13A KIF21A KIF26A KIF3A KIF6 KIFAP3 KIFC3 KIZ KLF10 KLF12 KLF2 KLHDC8B KLHL20 KLHL7 KMT2E KPNA5 KRT10 KRT18 KRT19 KRT8 KYAT3 L3HYPDH L3MBTL3 LAGE3 LAMA2 LAMC3 LAMTOR1 LAMTOR2 LAMTOR4 LAPTM4B LARGE1 LARP1B LCA5 LCP1 LDAF1 LDB2 LDLR LDLRAD4 LEPROT LGALS1 LGALS3 LGALSL LGI4 LGMN LHFPL6 LIMD2 LIMS1 LIN7A LINGO1 LIPA LIPT1 LIX1 LIX1L LMAN1 LMAN2 LMCD1 LMF1 LMLN LMO3 LMO4 LNP1 LORICRIN LOXL1 LPAR1 LPCAT3 LPIN1 LPP LRAT LRATD2 LRCH1 LRFN2 LRFN5 LRIG2 LRP1B LRP5 LRP8 LRRC17 LRRC28 LRRC41 LRRC4B LRRC63 LRRC74B LRRN2 LRRN3 LRRTM3 LSAMP LSM1 LSM5 LSM7 LSS LTBP3 LUM LUZP2 LY6E LYL1 LYPD6 MACROH2A2 MAG MAGED1 MAGED2 MAGEH1 MAGI2 MAGI3 MAGOHB MAGT1 MALRD1 MALT1 MANEAL MANF MAOA MAP1A MAP1LC3A MAP1LC3B MAP2K2 MAP2K4 MAP3K2 MAP3K8 MAP4 MAP4K2 MAP4K3 MAP7 MAP7D3 MAP9 MAPK10 MAPKAP1 MARCHF3 MARCOL MAZ MBD5 MBNL2 MBOAT2 MCC MCEE MCFD2 MCTS1 MCU MDFI MDFIC MDH2 MDK ME1 MEAK7 MED25 MED8 MEGF10 MEIS2 MEIS3 MERTK MEST METRN METRNL METTL1 METTL18 METTL24 METTL25 METTL9 MEX3B MFAP4 MFGE8 MFSD1 MGARP MGAT2 MGAT3 MGMT MGP MGST1 MGST3 MICA MICAL2 MICOS10 MICU1 MID1IP1 MKNK1 MLEC MLF1 MLF2 MLLT11 MLLT3 MMAB MMADHC MMP11 MMP15 MMP2 MOG MON2 MORF4L1 MORF4L2 MORN2 MOSPD3 MOV10 MPC2 MPDZ MPG MPLKIP MPPED2 MPV17 MPZL1 MPZL2 MRC2 MRFAP1 MRGBP MRPL15 MRPL22 MRPL3 MRPL36 MRPL43 MRPL50 MRPL51 MRPS14 MRPS15 MRPS27 MRPS35 MRPS6 MRS2 MSANTD3-TMEFF1 MSI2 MSMO1 MSN MSRB3 MSX1 MSX2 MT-ATP6 MT-CO1 MT-CO2 MT-CO3 MT-CYB MTA3 MTDH MTHFD1L MTPN MTR MTX1 MUL1 MUSK MVB12B MVD MVK MXD4 MYADM MYADML2 MYC MYCBP2 MYDGF MYH10 MYL12B MYL3 MYL6 MYL6B MYL7 MYL9 MYO1D MYRF MZT2B NAALAD2 NAALADL2 NAB1 NACC2 NANOS3 NANS NAP1L1 NAP1L3 NAPEPLD NARS2 NAT14 NBAS NBDY NBEAL1 NBPF14 NCOA2 NCOA3 NCOR2 NDFIP1 NDRG4 NDUFA10 NDUFA12 NDUFA8 NDUFAB1 NDUFAF2 NDUFAF4 NDUFB10 NDUFB11 NDUFB2 NDUFB6 NDUFB9 NDUFS7 NDUFV3 NEBL NECTIN2 NEDD4 NEDD8 NEDD9 NEK7 NELFCD NES NET1 NEXN NF1 NFAM1 NFAT5 NFE2L2 NFIA NFIB NFKB1 NFKBIA NFU1 NHERF1 NHSL2 NIBAN2 NINL NIPAL2 NIPSNAP3A NKTR NLGN1 NME2 NME4 NME7 NOL12 NOP10 NOS1 NOS3 NOTCH2 NOTCH3 NOVA1 NOVA2 NPAS2 NPAS3 NPC2 NPM1 NPR1 NPR3 NPW NQO1 NQO2 NR1H4 NR2F1 NR5A2 NRG2 NRXN3 NSDHL NSFL1C NSG1 NT5DC2 NTN4 NTRK1 NTRK2 NTS NUBPL NUDCD2 NUDT17 NUDT2 NUP42 NUS1 NUTF2 NXPE1 NXPE2 NXPE3 NYAP1 NYNRIN OAF OAS1 OAZ2 OCA2 OCIAD1 ODAD3 ODAM ODF2L OIT3 ONECUT2 OPRK1 OPTN OR8D4 ORAI2 OS9 OSBP OSBPL9 OSGEPL1 OSR1 OSTC OTUD1 P2RX6 P2RY1 P3H1 P3H2 P4HA1 P4HA2 P4HB PABPC5 PACRG PACRGL PALLD PALS1 PAN3 PANK1 PANK3 PANK4 PARK7 PARL PARM1 PARP16 PARVA PATJ PBX1 PBX3 PBX4 PCDH10 PCDH11X PCDH17 PCDH7 PCDH9 PCED1B PCLO PCNP PCNX1 PCOLCE PCOLCE2 PCSK9 PCYT1B PCYT2 PDCD4 PDE10A PDE11A PDE3A PDE4B PDE4D PDE5A PDE6H PDE7B PDE8A PDGFRA PDGFRB PDIA3 PDIA4 PDIA5 PDIA6 PDLIM2 PDLIM4 PDLIM7 PDS5B PDXDC1 PDZRN4 PEAK1 PEAR1 PEF1 PEPD PEX2 PFDN2 PFDN4 PFKM PFN1 PFN2 PGD PGLS PGM3 PGM5 PGRMC1 PHACTR2 PHF14 PHIP PHKG1 PHPT1 PHYKPL PIBF1 PIEZO2 PIGM PIGP PIGV PIK3R6 PIP4P2 PIR PITPNM2 PITX1 PITX2 PJA1 PJA2 PKDCC PKIA PKIB PKNOX2 PKP4 PLA2G2C PLA2G4A PLAGL1 PLAT PLBD1 PLCB1 PLCE1 PLCL1 PLD1 PLD3 PLEKHA5 PLEKHA6 PLEKHG1 PLEKHG4B PLGRKT PLIN2 PLIN3 PLIN4 PLK2 PLPPR5 PLSCR5 PLTP PLVAP PLXDC1 PLXDC2 PMF1 PMM2 PMP22 PNKD PNPLA3 PODN POFUT2 POFUT3 POLD2 POLK POLR1D POLR1H POLR2G POLR3D POLR3GL POMP POSTN POU5F1B PPARD PPARG PPDPF PPFIA2 PPFIBP1 PPIA PPIB PPIC PPIH PPM1J PPM1L PPP1CC PPP1R11 PPP1R12A PPP1R14A PPP1R14B PPP1R15A PPP1R3B PPP1R3C PPP1R7 PPP3CA PPP3CC PPP6R2 PRAC2 PRADC1 PRAF2 PRCD PRDM10 PRDM16 PRDM6 PRDM8 PRDX1 PRDX4 PRDX5 PRDX6 PRELID1 PRELID2 PRELID3A PRELP PREPL PRH1 PRICKLE1 PRICKLE2 PRKACB PRKAR2B PRKCA PRKCE PRKD1 PRKG1 PRKN PRMT1 PRPSAP2 PRR5 PRR5-ARHGAP8 PRRX1 PRSS23 PRSS35 PRTN3 PSAP PSMA3 PSMA4 PSMB1 PSMB2 PSMB3 PSMB5 PSMB6 PSMC4 PSMD11 PSMD7 PSMD8 PSME2 PSPH PTAR1 PTBP2 PTGDR2 PTGER4 PTGIS PTGR1 PTGS2 PTH1R PTHLH PTK2 PTMS PTN PTPN13 PTPN4 PTPRH PTPRJ PTPRM PTPRU PTPRZ1 PUS7L PWP1 PYCR3 PYM1 QDPR QPRT QRICH2 R3HDM2 R3HDML RAB11B RAB11FIP1 RAB13 RAB1A RAB22A RAB31 RAB32 RAB33A RAB34 RAB3C RAB4A RAB6A RAB8B RAB9B RABAC1 RABEPK RABGAP1L RADIL RALGAPA1 RAMP2 RAPGEF2 RARA RARB RARG RARS1 RASGRP4 RASL10A RASL12 RASSF8 RASSF9 RBIS RBM3 RBM39 RBM41 RBMS1 RBMS2 RBMS3 RBP1 RBPMS RBX1 REC8 RELB REN RER1 RESF1 REXO2 RFTN2 RFX3 RFX6 RGL1 RGS2 RGS4 RHOA RHOC RHOJ RHOQ RHOU RIC8B RIMS2 RINT1 RIOK1 RNF10 RNF13 RNF144A RNF150 RNF19A RNF207 RNF7 RO60 ROBO1 ROPN1L ROR1 RPAP2 RPGR RPL10 RPL10A RPL12 RPL13A RPL14 RPL19 RPL28 RPL36AL RPL8 RPLP0 RPLP1 RPN1 RPP25 RPS12 RPS15 RPS16 RPS2 RPS27A RPS3 RPS4X RPS5 RPS6 RPS6KC1 RPS9 RPSA RPUSD3 RRAS RRBP1 RSF1 RSL24D1 RSPO2 RSPO4 RSRC1 RSRP1 RTL5 RTN2 RTRAF RUBCNL RUFY2 RUNX1T1 RUNX2 RWDD1 RYK S100A10 S100A11 S100A13 S100A6 S1PR1 S1PR5 SACK1B SAE1 SAMD11 SAMD3 SAMD4A SAR1B SARAF SAT1 SBF2 SC5D SCAMP3 SCD SCFD1 SCFD2 SCIN SCMH1 SCN2A SCP2 SCRG1 SDCBP SDF4 SDHC SDK1 SDK2 SEC11A SEC13 SEC23A SEC24A SEC24D SEC31A SEC61A1 SEC61B SEC61G SEL1L SELENOF SELENOM SELENON SEM1 SEMA3A SEMA3B SEMA3C SENP6 SENP7 SEPTIN2 SEPTIN7 SEPTIN9 SERF2 SERP1 SERPINB6 SERPINE2 SERPINF1 SERPINH1 SERTAD3 SETD2 SETD5 SF3B1 SF3B5 SF3B6 SFRP1 SFRP4 SGCG SGIP1 SGPP1 SH3BGRL SH3BP4 SH3BP5 SH3GLB1 SH3KBP1 SH3PXD2A SH3TC1 SH3TC2 SHB SHC1 SHISA3 SHLD1 SHOX2 SHROOM1 SHROOM2 SHROOM4 SIGIRR SIL1 SIRT7 SKAP2 SKIL SKP1 SLC13A4 SLC17A3 SLC17A8 SLC18B1 SLC1A3 SLC22A17 SLC24A3 SLC25A1 SLC25A23 SLC25A27 SLC25A3 SLC25A30 SLC25A43 SLC25A5 SLC25A6 SLC26A2 SLC26A6 SLC27A4 SLC27A6 SLC2A13 SLC2A6 SLC30A4 SLC30A5 SLC35A1 SLC35A2 SLC35D1 SLC35F5 SLC36A1 SLC37A3 SLC39A10 SLC39A11 SLC39A7 SLC39A8 SLC41A3 SLC44A5 SLC46A3 SLC5A3 SLC5A7 SLC8A1 SLCO3A1 SLCO4C1 SLIT3 SLPI SMAD2 SMAD6 SMAD7 SMAD9 SMARCA1 SMARCA2 SMARCAL1 SMARCB1 SMARCD3 SMDT1 SMG6 SMIM10L1 SMIM7 SMIM8 SMOX SMS SMYD3 SNAI1 SNAI2 SNAP91 SNCA SNCAIP SND1 SNRPA SNRPA1 SNRPD2 SNX13 SNX2 SNX21 SNX24 SNX25 SNX29 SNX3 SNX6 SNX7 SORBS1 SORBS3 SORCS1 SOS2 SOX12 SOX5 SOX6 SOX9 SPACA6 SPACA9 SPAG7 SPARC SPATA18 SPATA6 SPATA7 SPATS2 SPATS2L SPCS1 SPCS2 SPCS3 SPDYE2 SPEG SPHK1 SPIN1 SPIRE1 SPPL2A SPR SPRR2F SPSB1 SPTBN1 SQLE SREBF1 SREBF2 SRGAP3 SRI SRP19 SRPX SRSF3 SRSF9 SSB SSBP1 SSBP3 SSBP4 SSPN SSR1 SSR2 SSR3 ST3GAL1 ST3GAL2 ST6GAL2 ST6GALNAC3 ST8SIA1 ST8SIA3 STAC STAM2 STAR STARD13 STARD4 STARD8 STAT6 STIM2 STMP1 STON1 STON1-GTF2A1L STRADB STRAP STRN3 STX10 STX5 STXBP1 STXBP4 STXBP5 SUB1 SUCLG2 SUGCT SULT1A1 SULT1C4 SULT1E1 SUMF2 SUMO1 SUMO2 SUPT20H SUPT3H SURF4 SUSD1 SVBP SVEP1 SYNDIG1 SYNE1 SYNE3 SYNJ2 SYNPO SYNRG SYS1 SYT10 SYTL5 SZT2 TAB2 TADA3 TAF1C TAF7 TAGLN TAGLN2 TALDO1 TAMALIN TAOK3 TAPBP TASP1 TAX1BP1 TBC1D19 TBC1D23 TBC1D32 TBC1D8B TBCA TBCB TBL1X TBL1XR1 TBL2 TBX18 TBX2 TBX3 TBX4 TBX5 TC2N TCEAL8 TCEAL9 TCF21 TCF7L2 TCTN1 TDRD3 TEAD3 TENM4 TESMIN TET2 TEX261 TFE3 TFG TFPI TGFB1 TGFB1I1 TGM2 TH THADA THEM4 THG1L THSD1 THSD7A TIAM2 TIFA TIMM10B TIMM17B TIMM22 TIMMDC1 TIMP1 TIMP4 TINAGL1 TKT TLE3 TLE5 TLL2 TLN1 TLR4 TM2D1 TM4SF1 TM9SF3 TMBIM4 TMC6 TMED10 TMED2 TMED3 TMED7 TMED9 TMEM117 TMEM121 TMEM126A TMEM131 TMEM135 TMEM141 TMEM167A TMEM167B TMEM168 TMEM18 TMEM200A TMEM200B TMEM216 TMEM218 TMEM219 TMEM220 TMEM230 TMEM263 TMEM39A TMEM41B TMEM42 TMEM47 TMEM50A TMEM53 TMEM54 TMEM67 TMEM87B TMEM97 TMEM98 TMOD1 TMSB15A TMSB4X TMT1A TMX4 TNFAIP2 TNFAIP3 TNFAIP8 TNFRSF1A TNFRSF1B TNFRSF9 TNFSF4 TNIK TNIP1 TNS1 TNS3 TOM1L2 TOMM20 TOX3 TP53BP1 TPGS1 TPM1 TPM2 TPM4 TPPP3 TPRA1 TPST1 TRAF3 TRANK1 TRAPPC1 TRAPPC2L TRAPPC3 TRERF1 TRIP6 TRIQK TRMT10B TRMT112 TRPC1 TRPC4 TRPS1 TSEN2 TSLIG3A TSLIG3C TSPAN11 TSPAN18 TSPAN32 TSPO TSPYL2 TSSC4 TTC21B TTC23 TTC3 TTC33 TTC5 TTC7B TTC8 TTLL11 TTN TTYH1 TUBA1A TUBA1B TUBA1C TUBB6 TUBGCP6 TUG1 TULP1 TULP3 TUSC1 TUSC3 TVP23A TVP23B TVP23C TWIST1 TWIST2 TXN TXN2 TXNDC15 TXNL1 UAP1 UBA3 UBAP1 UBASH3B UBC UBE2D3 UBE2E2 UBE2E3 UBE2J1 UBE2N UBE3A UBR3 UFM1 UFSP2 UGCG UNC5B UNC5C UQCC1 UQCR10 UQCRH USO1 USP15 USP21 USP25 USP34 USP40 UTRN UTS2R UVRAG VASH1 VASP VAT1 VCAM1 VCAN VCL VCP VEGFC VGLL2 VMP1 VNN2 VPS13A VPS13D VPS28 VPS45 VPS54 VRK2 VSIG10L VSIR VWA1 VWA5A WARS1 WASF1 WASHC3 WASHC4 WDPCP WDR20 WDR37 WDR41 WDR44 WDR45 WDR59 WDR86 WIPI1 WNK1 WNK3 WNT4 WNT5B WTIP WWC3 WWTR1 XBP1 XIAP XKR6 YAP1 YBX1 YIF1A YIPF5 YTHDC2 ZBTB20 ZBTB24 ZBTB46 ZBTB8B ZDHHC17 ZEB2 ZFAND1 ZFHX4 ZFP36L2 ZFPM1 ZFPM2 ZFR ZHX3 ZMYM5 ZMYND8 ZNF138 ZNF239 ZNF263 ZNF343 ZNF397 ZNF418 ZNF423 ZNF446 ZNF586 ZNF609 ZNF641 ZNF704 ZNF792 ZNF793 ZNF799 ZNF804A ZNF827 ZNF829 ZNF831 ZNF837 ZNF846 ZNG1F ZNHIT2 ZPBP
